Paper: PMC8831839
Gene lists read by software from the paper's tables and supplementary files (Rummagene). Names were converted to human gene symbols, whatever the organism studied; row order is not kept.

Column: Table_1.docx-0-Antibody_target
Caption: Cryopreserved PBMCs were thawed and stained with antibodies or viability dyes listed in **Supplementary Table 1**  Click here for additional data file
Genes (13): CD27, CD14, CD19, CD24, CR2, CCR7, PDCD1, SDC1, NCAM1, CXCR5, CD4, CD38, IL7R
